Paper: PMC11664173
Source: Rummagene, which extracts columns of genes from supplementary tables. Genes are given as human symbols even where the study used another organism, and not in the table's order.

Column: develop-151-202983-s1.pdf-3-Primary_Antibody
Genes (11): POU5F1, CDH1, TBX6, SOX17, CDX2, PAX6, TBXT, SOX9, FOXA2, CDH2, SOX2

Column: develop-151-202983-TableS1.csv--Unnamed_2
Genes (794): TF, PPP2R1B, PLCG2, LAMTOR1, PRKAG2, PHF2, ID2, OTX2, PPP3R1, FN1, ID4, NDUFAB1, HOXD9, TTK, NEUROG1, SMAD3, E2F4, BCAT2, PSENEN, ELOVL6, HMGB1, LIFR, EPB41L5, PHF14, DKK1, AASS, CDH2, MTMR4, CNTFR, MAPK8, SEC13, AMOT, CCNB1, PPARGC1A, SMAD4, PRKCI, PDCD10, APLNR, NNMT, PDHB, UTF1, CIRSR, IFNAR1, FGG, PGM1, FBN2, ORC3, SIX2, ELOVL1, VDAC3, SON, PPP2R2D, TUBA4A, SLC25A4, ASMT, PYCR2, DNMT1, CBR4, STAM2, PPM1A, CSNK1A1, ILK, LEFTY2, EXT1, MYL2, BMAL1, YBX1, TEAD1, PTPN1, FOXD3, MGRN1, GLI3, POSTN, WNT3A, EHMT2, ATM, DAB2, RBM3, CPT2, TJP1, ROCK1, TEAD3, BRF2, ITGB1, PAH, HOXC9, DLL3, CPT1A, NAV1, ATL1, MAFA, MAPK3, ST3GAL6, ATP6V1A, CDK8, FMOD, SDSL, PTK2, ANAPC1, TTC14, RPS6KB1, PIM1, KLF2, SEH1L, CTNNA1, DYNLL1, YWHAB, CDC6, GNMT, TCF15, MYH7, IRAK1, RPS6KA3, FER, DLK1, GABARAP, SGCG, MAP2, SCLY, CDH1, PPP3CB, SLIT3, TUBB2A, SKI, TGFB3, CCNA2, SPARC, MAGI2, ARID5B, CHORDC1, CTCF, CASP3, PTPN13, AMD1, MAP4K3, PARK7, MEOX1, E2F5, UBE2M, BMP5, GATA4, EPHA1, CHEK1, CBX6, TGM2, FGFR2, SOCS6, GDF3, AKT2, SOCS2, ACBD6, GSTZ1, TET1, ZFP42, PPP5C, NR5A2, NRL, MAP1LC3B, VHL, SETD2, FZD4, ZFP3, ATP6V1D, RWDD1, G6PC3, TM4SF1, JAG1, HOXB4, MFAP5, PITX2, HOXC8, ROR2, MIER1, MAP4K4, ISL1, PTPRC, EIF4E2, HDAC6, EEF1A1, TNFAIP3, YWHAZ, GSK3A, FZD9, FBXO5, CDC20, SDCBP, EIF4E, SOX17, RNF2, RASA1, POLR1C, MYC, COL1A1, EPCAM, HAND2, TBL1X, SST, KIFC3, JUNB, FLNC, NISCH, VCP, MSX2, MAP3K12, TGIF2, ITGB3, ATP6V1G1, TAF5, CHMP2B, VPS29, JARID2, OGT, GNA12, PDGFRB, ADO, MAPKAPK5, ATF4, EPAS1, MAP1LC3A, PAXIP1, GCAT, LFNG, POLR1B, FLII, ELOVL5, CSNK2B, RASGRP1, PIK3R1, ACTB, USP7, SF3B1, STAG1, TFAP2A, HOXA7, GNB1, LEF1, ROCK2, PTPN11, TIMP3, TLN1, COL5A1, MAPKAPK2, ITGA2B, IKBKG, RRAGC, IDO1, NIPBL, CLTC, ACBD7, YY1, BAMBI, SUV39H2, BRD7, FZR1, PPP1CB, TGFBI, BUB1B, SALL4, GATA3, FNTA, CSF1, IL6ST, NUP133, LAMB1, OMA1, ADAM19, SORBS1, FBXW11, CORO1B, ETS1, HDAC1, MARK3, SRF, FYN, TBK1, SOX2, PRKCH, HAND1, SYNPO2, SOCS5, NFATC3, PTPN6, CCNC, NOG, SAV1, VEGFC, ADAM10, ZFHX3, BMP7, YWHAG, ZBTB16, WWTR1, TAB2, MMP2, SKP1, RAPGEF3, HDAC2, FOXA2, ADIPOR1, PDPK1, MMP14, RASIP1, CACYBP, TERT, WNT11, MTF1, CHD3, OXSM, ERCC3, PCCB, WAS, PMP22, ACTL6A, PIK3R3, FGF7, PIK3R4, NKX2-5, ARHGAP10, TBXT, YJU2B, F11R, PIAS2, PAX3, PRDX3, HSD17B12, NPHP1, SMAD9, CREBBP, DPPA3, RNF111, FGB, TFCP2L1, CDX2, LAMC1, PCGF6, NF2, PPP1CC, EIF4G1, CRK, TANK, TBX6, ZNF622, KITLG, TBX3, HOXB2, PRKCA, EGLN2, MAPK11, RGS4, GNB2, MCM6, PRAP1, CPEB2, JAK1, PAX6, AQP8, BCAR1, PPIA, TEAD2, SLC3A2, CAV1, GIT1, PRKAG1, IL15, NFE2L1, ALDH9A1, PFN1, CBX4, CDH11, ADH4, RAC1, TSG101, HDAC3, RBBP4, PPP2R2C, BMPR1A, RAPGEF4, SCD, CDKN1B, MAPK7, COL4A2, SHC1, PARP1, GLUL, PIK3CD, KPNB1, SOD2, NID2, SOCS1, DLX5, PCCA, STAT1, SMAD2, CCNB2, NEUROG3, CACNA2D2, EOMES, UBQLN1, WNT6, BMP4, MOV10L1, COL5A2, GLS2, SMARCAD1, DAND5, NCAM1, PPP2CA, BCL2L1, GAPDH, AKT3, BCCIP, MDH1, TBCE, APBB1IP, CEBPB, ADD1, CSNK1G3, RPL13A, TGFB1, DVL3, NANOG, NUDC, HOXB1, RHOB, NFE2L2, ATF3, CTNNB1, MIXL1, PPP1CA, DPPA4, JUP, SIRT1, PSMB5, MCM3, HOXA3, PPT1, CTBP1, ACVR1, ATP6V1F, CRKL, ACACA, MAPK14, TSC22D1, GATA6, CD34, ALDH7A1, DNMT3B, DLG3, SIRT2, NRF1, FKBP6, NOTO, LIMD1, PAN2, MDK, GFAP, LIN9, HES1, KLF5, ADAM17, PTCH1, PIK3CB, NES, TFRC, THY1, TET2, LIN28A, PTPN2, RPLP0, GJA1, STX17, KRAS, CD44, WDR70, CHMP4A, TUBA1C, PYCR1, COL6A3, ENOPH1, JAK2, PPP2R1A, KIF11, FOXA1, JUN, VDAC2, MAPK1, RBL2, SPAST, WDR5, SPOPL, YWHAQ, HOXB3, KDM1A, MAP2K4, NLK, GOT2, CADM1, RAD9A, PGAM2, PDE7A, NCOR1, DNMT3A, DDIT3, FZD1, DPPA5, CAMK1, FGF4, RAF1, MAPKAP1, NDUFS2, CD274, KLF4, COL3A1, GBX2, EFNA1, RPS6KA2, APEX1, ANAPC7, XPO1, MAD2L2, PLCG1, TRIM33, PRDM14, AGMAT, ZNF750, CKB, PRKAB1, CHRD, DYNC1H1, MAP2K1, MAT1A, WNT3, TBP, MAPK9, CAB39, EHBP1L1, NOTCH1, CAP2, CDON, SNAI1, YWHAH, RHEB, DIABLO, BOC, ECI1, CSNK2A2, BMPR2, TGFB2, RIMKLA, PIK3CA, PPP2R2A, BCL6, GCDH, UBE2D3, PKD2, RANBP2, IGFBP3, ACSL5, PGK1, BCL2, CDC16, SRC, ENAH, ODAM, HEG1, EP300, PPARD, NEDD8, TACC3, UBAP1, RRAS2, MMP1, IVD, SOS1, STMN4, GADD45A, NLN, IL4R, HRAS, CHUK, TNRC6A, NFKB2, AFP, GLS, HMGA1, DMD, CTNND1, RAP1A, RNF4, CDK7, STAT3, SFPQ, ADH1C, RB1CC1, RAD1, RHOA, KPNA4, DGKK, NRBF2, STAM, NKX1-2, TUBA3C, TXN2, USP21, ACLY, NOTCH3, TOMM20, DLL1, BECN1, KIF23, DYNLL2, AKT1, GRB2, DNMT3L, MORF4L1, CASP9, RIMKLB, NFATC4, POU5F1, SP1, PRKAR1A, JUND, NRAS, SLC25A13, MINK1, PARD3, PAFAH1B1, ZNF304, CAPZB, CCR7, CRYAB, TFPI, LHX1, BUB1, DLD, SLC25A11, PPP2R5B, CTNND2, ENO2, MAF, LUM, TFDP2, HDAC10, BATF, LEO1, FOSB, NR0B1, FOS, DVL2, RBM14, BCL2L11, LDB1, FGA, SKP2, TLE3, ACAD8, IFNGR1, HEYL, NSFL1C, NTRK2, NUP98, INS, GCM1, WNT10B, WDR19, TNNT2, REST, VTN, PTEN, PPARG, INO80, PDGFRA, BMP2, LEPR, SNAI2, MAFF, RHOC, OAT, LAMP1, MEIS1, PRKCQ, AKR1A1, EIF2S1, LOX, ACADM, STUB1, COL1A2, RAPGEF2, DCN, NR2F2, WDTC1, CDC25A, LIF, EGLN1, HLCS, GAS1, TOR1A, SYK, MEF2A, RNF8, SLIT2, RAC2, SOCS3, CHEK2, G6PD, TDO2, FZD7, VEGFA, CER1, CD2, ZIC2, CCDC88C, EHMT1, ARAF, BUB3, DUSP7, WNT5A, RAE1, SFN, PIAS1, NFYA, ASF1A, GRB10, ID1, YAP1, PPT2, TFAP2C, HEY1, VIM, CCS, PPP2R5E, GDF6, ADH5, ESRRB, SKIC8, ANAPC10, FOXF1, RGN, TH, HES7, WNT4, UBE2D1, FLNB, IFT140, CUL1, RARB, FGF2, PPP2R5C, PCNA, TP53, MT3, SDC2, HPD, SLC44A1, VWF, MCEE, MESP1, MAP3K7, ITGA5, STRAP, PHF1, MECP2, TYK2, SLC7A5, ATF2, FOSL2, PFKFB1, GABARAPL2, TGFBR3, MAPK10, UBE2C, ZIC3, CSK, ATP6V1B2, GSC, IFNGR2, RELA, DUSP6, HOXC6, NODAL, GRAMD1B, RASGRP2, RALA, POLR2D, CDK5, ARHGEF9, AAAS, FGF8, NOTCH2, YWHAE, VDAC1, RAP1B, STAR, TUBB

Column: develop-151-202983-TableS1.csv--Unnamed_10
Genes (784): JARID2, ENOPH1, PPARD, RASA1, AKT1, YJU2B, PTEN, PCNA, MMP2, ODAM, STAT1, ROR2, NEUROG1, PITX2, STX17, YY1, CD34, CRK, EHMT2, HOXB4, ATM, HOXC6, SDC2, BMAL1, ANAPC10, CSNK2B, YWHAE, PTPN6, MSX2, GIT1, HDAC1, CDH11, GLUL, HMGB1, PRKAR1A, MAPK14, TGFB1, NR5A2, TNFAIP3, FGF8, MCM3, STUB1, SKP2, AQP8, PPARGC1A, MAPK3, ORC3, RHEB, ECI1, PPP2R1B, RGN, BCAR1, STMN4, GABARAPL2, SNAI1, DAND5, PRAP1, SPARC, CD274, LEFTY2, ERCC3, MECP2, LEPR, FOXA1, NKX2-5, CCNA2, RAPGEF2, EPHA1, ZFP42, PARP1, SLC3A2, PCCA, NRBF2, MAPKAPK2, ARAF, SPAST, DUSP7, SDSL, GRB2, E2F5, LHX1, PPT2, TTC14, CAB39, TAB2, NDUFS2, VDAC1, MAP1LC3A, WNT3, FOXF1, FLNB, NSFL1C, ZIC3, MAGI2, MYL2, SHC1, RASIP1, PAN2, ATP6V1D, MAP2, PTPN13, CTBP1, RAPGEF4, MDK, GCDH, HEYL, EFNA1, ITGA5, VEGFA, ADH1C, PPARG, EHMT1, STAR, MARK3, RASGRP2, NLN, CSNK2A2, PGM1, BATF, STAM, SLC44A1, POSTN, DAB2, RAE1, PIK3CB, PSENEN, ZNF304, WDR70, OGT, CAP2, MAP2K1, TBCE, DLG3, MESP1, TSG101, DYNC1H1, HOXB2, GNB2, OTX2, NOTCH3, EPAS1, SORBS1, CACYBP, GNMT, SOX2, WDR5, TUBA4A, ELOVL6, RHOB, BAMBI, EPB41L5, DMD, TM4SF1, GLS2, COL4A2, CCDC88C, BOC, MAP1LC3B, AGMAT, ADD1, CRKL, MGRN1, KLF5, IKBKG, INO80, CSK, FGF4, NRF1, SLC25A11, NIPBL, FNTA, SOCS5, SOD2, TUBA3C, SMAD4, COL1A2, CD44, SON, THY1, GABARAP, NTRK2, FLNC, NISCH, YWHAZ, POLR1B, CCNC, PARK7, TBL1X, MTF1, PRKCQ, TCF15, PRKAB1, TRIM33, GOT2, PRKAG2, MAPK9, ATP6V1A, NCAM1, FZD7, MEIS1, CDH2, ACSL5, SLC25A13, DLL3, LIFR, PTPRC, RPS6KA3, NF2, EEF1A1, PPP5C, JAG1, GNA12, RPLP0, RAD9A, APEX1, NID2, HDAC2, HOXC9, VTN, CDK7, IVD, LAMB1, NODAL, SOCS2, NRAS, HAND1, RRAGC, TP53, FGA, HDAC10, TBP, UBAP1, TLN1, MTMR4, RNF4, ID1, TOMM20, ITGB3, HOXC8, HEY1, CSNK1A1, SGCG, PPP3R1, HOXA3, YBX1, SOS1, PHF2, PPP2R1A, RBM3, FOSB, TXN2, RNF111, IGFBP3, RAP1B, HDAC6, DLD, PPT1, PPP3CB, TFRC, PDGFRA, FZD4, CDON, SAV1, MCM6, MAP3K12, CDKN1B, ACBD7, TGFB3, ACTB, KDM1A, BMP7, XPO1, CHUK, UBE2D1, SLIT2, CLTC, TBX3, YWHAB, TERT, SLC7A5, TGM2, RPS6KA2, BRF2, CBX4, PGAM2, NR2F2, ID2, AFP, PHF1, PTPN11, FBXW11, PPM1A, PFKFB1, OAT, SNAI2, CACNA2D2, MFAP5, EPCAM, TBX6, TGFB2, TEAD2, FKBP6, PIAS2, AKT3, JUND, CD2, EIF2S1, PAH, MAP2K4, HOXD9, MAD2L2, NOTCH1, TUBB2A, WNT6, HOXB1, TFPI, CDK5, DPPA5, RAD1, GCM1, CTNND2, DNMT3A, TUBA1C, FYN, BCL2, TFCP2L1, MOV10L1, MAT1A, PGK1, SUV39H2, AMD1, KRAS, CAPZB, PPP2R2A, BUB3, DVL3, SFPQ, LIN28A, GATA3, VHL, MYH7, POU5F1, ENO2, FBXO5, CIRSR, GDF6, PLCG1, MIXL1, NUP98, PCCB, DKK1, PRDM14, CDC16, BCCIP, RBL2, VWF, FOS, DYNLL1, ATF2, RAC2, NOTCH2, BUB1B, ST3GAL6, GBX2, ACVR1, NOG, SYK, PRKCA, NDUFAB1, PYCR1, KIFC3, NES, SCLY, LEF1, WNT10B, RBM14, HMGA1, NUP133, FZR1, ADO, CPT1A, CCR7, GNB1, ARID5B, MDH1, LOX, BCL6, ADAM10, RHOC, NEUROG3, HOXB3, LAMTOR1, GLUD2, COL5A2, VEGFC, CORO1B, PPP1CA, SKI, SOCS3, ACAD8, PIK3R4, PAX3, YWHAQ, PPP2R5B, SEC13, GATA6, PRKCH, AMOT, LUM, ACLY, RIMKLB, GLS, JUN, BECN1, HDAC3, ETS1, ZFP3, CHEK1, ASF1A, KIF11, TEAD3, MAPKAPK5, MEF2A, YWHAH, STRAP, PTPN1, IL6ST, PMP22, TGFBI, COL3A1, HPD, PPP2R2C, PSMB5, CKB, IFT140, BMPR1A, MAPK1, SCD, CNTFR, KPNA4, CHMP2B, UBQLN1, MAP3K7, ANAPC1, OXSM, PDHB, EOMES, EP300, ACTL6A, EIF4E2, PIK3R3, IFNGR2, FBN2, HAND2, GRAMD1B, EHBP1L1, RRAS2, HES7, ADH4, JAK1, TDO2, DLX5, F11R, ACACA, MEOX1, HEG1, PKD2, NFYA, USP7, SIX2, EXT1, ELOVL1, WAS, SRF, ATP6V1B2, TET1, AAAS, PPP2R2D, ATP6V1F, CUL1, MINK1, CHORDC1, SFN, LIMD1, ATL1, SALL4, ATP6V1G1, PIAS1, KPNB1, RARB, CDC6, BMP5, CER1, SOCS1, ATF3, TAF5, GSK3A, LDB1, GAS1, FOXD3, RALA, IDO1, AKR1A1, SETD2, TEAD1, RPS6KB1, PARD3, PRKAG1, ADH5, NR0B1, PFN1, VDAC2, SMARCAD1, PDGFRB, STAT3, ANAPC7, FZD9, IFNAR1, FGFR2, INS, CEBPB, PPP2R5C, DLK1, CBR4, WDR19, MAPKAP1, SEH1L, GADD45A, BMPR2, WDTC1, WNT4, TTK, TBK1, CASP3, PYCR2, RNF8, DPPA4, MIER1, DPPA3, YAP1, MAP4K4, CPEB2, LIN9, CCS, REST, PIK3R1, RASGRP1, KIF23, TFDP2, FN1, EGLN2, JUNB, SPOPL, CSNK1G3, UBE2D3, KITLG, BUB1, RELA, GFAP, ACADM, CCNB1, UTF1, TANK, ASMT, CAV1, HOXA7, ADAM17, CAMK1, PTK2, FER, APBB1IP, PCGF6, PAFAH1B1, TFAP2C, CSF1, G6PD, MAP4K3, GCAT, POLR2D, DCN, SIRT2, FGB, JUP, CTCF, WNT3A, MT3, TLE3, ZNF622, PRKCI, HSD17B12, ROCK2, FOSL2, NCOR1, WNT5A, MORF4L1, LAMP1, SOCS6, RAF1, TGFBR3, CCNB2, FGF7, MMP14, LAMC1, NLK, DNMT1, RAP1A, ARHGEF9, SMAD2, MAFF, SYNPO2, TYK2, UBE2M, MMP1, MAPK7, ALDH9A1, NEDD8, CTNND1, VCP, CPT2, G6PC3, FZD1, VDAC3, GDF3, DGKK, PHF14, DLL1, IFNGR1, MAFA, PDE7A, RB1CC1, FOXA2, EIF4E, RGS4, TGIF2, VPS29, TNRC6A, RAC1, RNF2, NANOG, ADIPOR1, BCL2L1, CDX2, ILK, IL4R, ALDH7A1, ISL1, ROCK1, MCEE, CTNNB1, PDPK1, SLC25A4, GSTZ1, CHRD, WNT11, NNMT, DUSP6, DVL2, BMP2, PLCG2, RBBP4, NUDC, ZNF750, NOTO, RANBP2, ENAH, APLNR, MAPK11, NFATC4, PIK3CA, CTNNA1, MYC, NFE2L2, SF3B1, GAPDH, TF, PDCD10, PIK3CD, YWHAG, FGG, DDIT3, JAK2, GRB10, NRL, SRC, SMAD9, HLCS, PTTG2, PIM1, KLF2, RAPGEF3, VIM, GLI3, PAX6, CREBBP, GATA4, E2F4, SIRT1, SP1, CDH1, PPP1CB, UBE2C, CRYAB, MAF, RWDD1, TET2, HES1, PPP1CC, DNMT3B, STAG1, PPIA, PAXIP1, SDCBP, CDK8, SST, TACC3, NFATC3, TSC22D1, NAV1, TJP1, PTPN2, CDC20, DIABLO, AASS, SKP1, IRAK1, EIF4G1, SKIC8, ATF4, GSC, FLII, CHD3, RPL13A, STAM2, SOX17, BCL2L11, COL1A1, DYNLL2, ESRRB, TBXT, FGF2, CBX6, TOR1A, ARHGAP10, TUBB, DNMT3L, RHOA, AKT2, BMP4, LEO1, OMA1, COL6A3, PPP2R5E, WWTR1, ID4, SLIT3, NFE2L1, ITGA2B, TH, BRD7, GJA1, LFNG, RIMKLA, KLF4, TIMP3, FMOD, SMAD3, CHEK2, NPHP1, USP21, ZBTB16, ZFHX3, PPP2CA, CHMP4A, ACBD6, CKMT1A, HRAS, EGLN1, CADM1, COL5A1, PTCH1, TNNT2, LIF, ELOVL5, CDC25A
